Paper: PMC11197659
Source: Rummagene, which extracts columns of genes from supplementary tables. Genes are given as human symbols even where the study used another organism, and not in the table's order.

Column: main.nxml-Table_1-Gene
Genes (15): PADI6, TRIP13, MEI1, ASTL, NLRP5, NLRP2, BTG4, ACTL7A, KHDC3L, TLE6, CDC20, REC114, TUBB8, FBXO43, PATL2
